Paper: PMC10116025
Source: Rummagene, which extracts columns of genes from supplementary tables. Genes are given as human symbols even where the study used another organism, and not in the table's order.

Column: SYB2-17-39.nxml--Gene
Caption: The Kaplan–Meier analyses showed a significant association between LILRA2, LILRA4, LILRA6, LILRB**1**  Analysis of the association between LILRs gene expression and clinical outcomesPatientsLILRA1LowerHigherLILRA2LILRA4LILRA5LILRA6LILRB1LILRB2LILRB3LILRB4LILRB5
Genes (10): LILRB1, LILRB2, LILRB4, LILRA6, LILRA4, LILRB3, LILRA2, LILRA1, LILRA5, LILRB5

Column: SYB2-17-39-s002.docx-0-Gene_Symbol
Caption: LILRB4, and LILRB5 and OS in early‐stage PDAC patients with pancreaticoduodenectomy (Figure 3; Figure **S1A**)  Table S3  Click here for additional data file
Genes (11): LILRA4, LILRB3, LILRA5, LILRB5, LILRB1, LILRB2, LILRA6, LILRB4, LILRA3, LILRA1, LILRA2
